Gene lists read by software from the paper's tables and supplementary files (Rummagene). Names were converted to human gene symbols, whatever the organism studied; row order is not kept.

Genes (10): ACADSB ADHFE1 ALDH1A3 CS ECHS1 GAPDH HIBCH MMUT PCCA TBP
Column: mmc1.docx-0-Gene_of_interest

Paper: PMC11408853
